Paper: PMC7020839
Source: Rummagene, which extracts columns of genes from supplementary tables. Genes are given as human symbols even where the study used another organism, and not in the table's order.

Column: JPBS-11-619.nxml--Polymeric_nanoparticles
Caption: The particle size, entrapment efficiency, and drug loading of polymeric nanoparticles are shown in [**Table 2**]  Results of particle size, entrapment efficiency, and drug loadingαM-Ch/AlF2F3αM-Ch/SiF5F6αM-Ch/PEGF8F9
Genes (6): ATP5PF F2 F3 F5 F8 F9
